Paper: PMC8257480
Source: Rummagene, which extracts columns of genes from supplementary tables. Genes are given as human symbols even where the study used another organism, and not in the table's order.

Column: 41436_2021_Article_1127.nxml--Gene
Caption: patients suspicious for aHUS or FSGS were eligible for genetic testing. Thus, in total **1**  Identified putatively pathogenic variantsCD46COL4A3COL4A3COL4A4COL4A4COL4A5INF2TTC21BNPHP4CD2APCFIGLALAMB2LMX1BMYH9PAX2TRPC6
Genes (15): CD2AP, CD46, CFI, COL4A3, COL4A4, COL4A5, GLA, INF2, LAMB2, LMX1B, MYH9, NPHP4, PAX2, TRPC6, TTC21B
